Source: Rummagene, which extracts columns of genes from supplementary tables. Genes are given as human symbols even where the study used another organism, and not in the table's order.

Genes (20): HMGCR, GSR, ATP7A, DLD, MTF1, DLAT, NCOA4, LIPT1, GLS, PDHA1, GPX4, HMOX1, FDX1, TFRC, SREBF2, LIAS, ATP7B, HMOX2, HMGCS1, FTH1
Column: 12672_2025_3421_MOESM1_ESM.docx-0-Gene

Paper: PMC12354449
